Paper: PMC11409089
Gene lists read by software from the paper's tables and supplementary files (Rummagene). Names were converted to human gene symbols, whatever the organism studied; row order is not kept.

Column: main.nxml-Table_1-References
Genes (19): KRT10 KRT14 KRT16 KRT17 KRT18 KRT19 KRT20 KRT23 KRT24 KRT25 KRT26 KRT27 KRT3 KRT31 KRT32 KRT4 KRT5 KRT7 KRT9
